Paper: PMC9239677
Source: Rummagene, which extracts columns of genes from supplementary tables. Genes are given as human symbols even where the study used another organism, and not in the table's order.

Column: elife-78044-supp2.docx-4-Gene
Caption: estrus synchronization, two of which became pregnant, and then one recipient was delivered ultimately (**Supplementary file 2A**)  The data for generation of clone goat and part primers used in this study.(A) Table displaying the generation of clone goats by nuclear transfer. (B) Primers of crRNA-oligo. (C) Table displaying the sequences of primers in T7 endonuclease 1 (T7E1) assay. (D) All primers used for PCR. (E) Table displaying the primers for real-time reverse transcription PCR (qRT-PCR)
Genes (6): ATG12 ATG5 CXCL8 IL10 IL6 TNF
